Paper: PMC3766266 (part 67 of 105)
Gene lists read by software from the paper's tables and supplementary files (Rummagene). Names were converted to human gene symbols, whatever the organism studied; row order is not kept.

Column: 1476-4598-12-70-S6.xlsx-c2_all_v3_1_symbols_7ARACNE_FAe-Unnamed_183
Genes (569): ABCC4, ABCC5, ABHD8, ACSL3, ACVRL1, ADAMTS2, AFF3, AGAP1, AHNAK, AKAP12, AKT2, ALCAM, ALDH1L1, ALDH3B2, ALDOA, ALPK2, AMFR, ANGPTL2, ANKRD12, APC, APLP2, ARF4, ARFGEF1, ARG2, ARHGAP45, ARIH1, ARL1, ARL6IP5, ARPC5L, ASMTL, ATE1, ATF7IP, ATG14, ATP5F1C, ATRAID, ATXN1, AUTS2, AVIL, AZIN1, BAALC, BARX1, BASP1, BAZ1A, BCL2A1, BLOC1S6, BLVRA, BMI1, BTBD10, BTRC, BUB1B, BUB3, C3, CAD, CBLB, CBLC, CC2D2B, CCDC85B, CCDC88B, CCDC88C, CCNA2, CCR10, CD6, CDC42, CDCA7, CDH10, CDH19, CDH8, CDK16, CDKN2C, CEACAM5, CEBPE, CELF1, CENPP, CEP15, CEP85, CFLAR, CHMP4C, CHRFAM7A, CHRM5, CHRNA9, CITED2, CLDN15, CLDN4, CLHC1, CLINT1, CLIP1, CMC4, CNEP1R1, CNN1, COL10A1, COL5A1, COPS8, COX7A1, CPAP, CRISPLD1, CROT, CSAD, CSRP2, CTDSPL, CTSD, CXCL5, DAB2, DAD1, DAGLA, DCAF7, DCAKD, DCTN4, DDIT3, DDX18, DENND2C, DEPTOR, DGKA, DKK2, DNASE2B, DOCK11, DOK2, DOLK, DPP6, DPT, DPY19L2, DRAM1, DST, DUSP2, DYRK1B, ECHS1, EDAR, EDRF1, EEF2K, EFHC1, EFNA3, EFS, EGLN1, EGR1, EHBP1L1, EIF4G2, EIF5A, ELANE, ELOVL6, EN1, ENG, ENOX2, ENY2, EPHA8, ERI2, ERO1A, ETNK1, EXO5, EXOC8, F13A1, FABP1, FABP7, FAM110C, FAM117A, FAM90A10, FANCA, FANCI, FCHSD2, FEM1B, FHL2, FOS, FOXD1, FOXD4L4, FOXN3, FRK, FSCN1, FUBP1, GALC, GALR3, GAS1, GATM, GBE1, GCHFR, GCLC, GINS2, GLS, GMDS, GMPR, GNB4, GOT2, GPC1, GPI, GPM6B, GPR146, GPR18, GPSM2, GRIP2, GRPEL1, GRSF1, GSDMD, GSK3B, GSN, GSTM5, GZMA, H2AC13, H2BC9, H4C2, HADHB, HAS3, HCK, HDAC1, HEBP1, HELLS, HIPK2, HLA-DQB2, HLF, HMGN1, HOMER3, HOXA6, HOXB2, HOXD10, HPF1, HS3ST1, HSD17B10, HSPB1, HSPB8, HUWE1, IAPP, ICAM1, ID3, IDH1, IFFO1, IFI35, IFIH1, IFNL1, IGF1, IGF2R, IGFBP6, IGFBP7, IL1R2, IL33, INSIG1, IPCEF1, IRAK1, IRF2, IRS1, ITGB7, JAK1, JMJD1C, JUNB, KATNBL1, KCNS3, KDM4B, KDSR, KIDINS220, KIF2A, KIRREL2, KLF4, KLHL21, KLK7, LBR, LCA5L, LDHB, LGALS3, LIMA1, LONRF2, LRP2BP, LRRC8D, LTBP4, LURAP1L, LY96, LYSMD3, MAD2L2, MAGEH1, MALL, MAP3K1, MAP3K2, MAP3K5, MAP3K9, MAPK1, MASTL, MBD2, MBD6, MBOAT2, MECR, MED9, MEPCE, MGAT2, MIA3, MIOS, MLANA, MLEC, MLLT6, MMP23B, MMP9, MMS22L, MON1A, MPDZ, MR1, MRPS11, MRPS12, MRPS18C, MSC, MSL3, MST1R, MTMR3, MYF5, MYL9, MYOG, MYORG, NAA16, NAPEPLD, NCF4, NDUFS8, NEDD4L, NFKB1, NFKBIA, NGEF, NLGN3, NME1, NOX4, NPC2, NPR3, NRAS, NSUN2, NT5C3A, NTN1, NTN4, NTRK1, NUDT3, NUP214, OASL, OPCML, OPN4, OR12D3, OR4C6, OR52K1, OSBPL8, OSR2, PAF1, PARP2, PARS2, PASK, PBX1, PBX3, PBXIP1, PC, PCDHGB3, PCK2, PCNA, PCSK1, PDC, PDGFA, PDGFRA, PDZK1, PEA15, PES1, PEX6, PFN2, PHC1, PHGDH, PHLDA1, PHOX2A, PHYH, PID1, PIGC, PIGL, PIK3IP1, PIK3R2, PIP5K1A, PKP2, PLAT, PLK5, PLXNC1, PMM1, POLR2B, POM121L12, POP5, POU3F3, POU3F4, PPAN, PPARA, PPBP, PPFIA1, PPME1, PPP1R11, PPP1R14C, PPP1R14D, PPP1R16B, PPP1R1A, PPP2R5B, PPP2R5D, PPP3CC, PRC1, PRDM2, PRICKLE1, PRL, PRMT1, PRMT2, PRXL2B, PSAT1, PSD3, PSG3, PSMB1, PSMD1, PSMG1, PTGER4, PTHLH, PTPN18, RAB29, RAB31, RAB33A, RAB4A, RABEP2, RAD51, RADX, RAET1E, RALGDS, RAPH1, RASSF7, RBL1, REEP3, REL, RERE, RFC3, RFXAP, RGS2, RGS4, RGS8, RHAG, RIIAD1, RIPOR2, RND2, RND3, RNF126, RNF19B, ROBO1, ROBO3, RPL23A, RPL24, RPL37A, RPL8, RPRD1A, RPS13, RPS23, RPS25, RPS6KA1, RRBP1, RRP12, RTP4, S100B, SCRT1, SCUBE2, SEC31A, SEH1L, SELENON, SEMG1, SERPINE1, SF1, SFPQ, SFXN3, SIRAL2, SKAP2, SKIL, SLC14A1, SLC15A2, SLC16A3, SLC20A1, SLC26A6, SLC27A1, SLC38A11, SLC67A2, SLC6A14, SLC6A2, SLCO4A1, SLF1, SMIM14, SNRNP40, SOCS1, SOCS3, SOHLH2, SOX9, SP100, SPAG1, SPINT2, SPP1, SPTBN2, SRSF5, SSBP2, ST13, STOM, STOML3, STOX1, STXBP4, STXBP5L, SULT1A1, SYCP2, SYNCRIP, SYNPO, SYNPR, SYT1, TAAR9, TAB3, TAF1C, TAL1, TAOK1, TARBP2, TARP, TBC1D2B, TCTN2, TEAD4, TENT5C, TERF2IP, TFB2M, THRSP, TIMP3, TIPE1, TLCD4, TMBIM1, TMEFF2, TMEM115, TMEM120A, TMEM150A, TMEM171, TMEM255A, TMEM45B, TMSB10, TNFRSF1B, TNIP1, TP53, TPPP, TPTE, TRAM1, TRIM21, TRIM28, TRIM36, TRIM56, TSC22D1, TSC22D3, TSPAN3, TSPAN31, TST, TUBA4A, TUBB2B, TUBB3, TXNDC11, TYMS, UBP1, UBXN2B, UMPS, UNG, UQCRFS1, USP13, USP6NL, USP7, VAT1, VCL, VEGFC, WARS1, WARS2, WDR62, WNT5B, WNT7B, XAF1, XBP1, XRCC4, XTBD1, YAF2, YAP1, YPEL2, YRDC, ZBTB20, ZFP36L1, ZNF235, ZNF24, ZNF521, ZNF532, ZNF84, ZNF91, ZW10

Column: 1476-4598-12-70-S6.xlsx-c2_all_v3_1_symbols_7ARACNE_FAe-Unnamed_184
Genes (562): AAK1, ABCA12, ABRAXAS2, ABTB2, ACHE, ACTR3, ADAM8, ADAM9, ADD3, ADH5, ADM, AKR1B10, AKT2, ALDH1A1, AMFR, ANAPC15, ANGPT2, ANGPTL4, ANXA1, ANXA11, ANXA8L1, AP1B1, AP1G2, APC2, APOBR, ARHGEF12, ARHGEF3, ARL4C, ART1, ASB9, ATF5, ATP2B1, ATXN1, B3GALNT1, B4GALNT4, BACE2, BASP1, BDH1, BDNF, BEX4, BIK, BLMH, BPHL, BRINP3, BRPF3, BUB3, C1QA, C1QTNF7, C1orf53, C1orf54, C21orf91, C3orf52, C5AR1, CA8, CACNA2D2, CALR, CAP1, CAPZB, CCDC121, CCDC93, CCK, CCKBR, CCNE2, CCNF, CCR1, CD2, CD38, CD47, CDA, CDC23, CDC42, CDK2, CDKL3, CDKN3, CDO1, CEACAM1, CELF4, CENPH, CENPM, CEP97, CETN2, CHL1, CHRAC1, CHRNG, CLDN7, CNIH2, CNOT2, COL4A2, COL9A1, COTL1, CPEB4, CSE1L, CST3, CTBS, CTSE, CTSF, CUEDC1, CXCL1, CXCL12, CXCL2, DCAF6, DDOST, DENND1A, DEPDC1, DGLUCY, DHX37, DKK1, DNA2, DOCK4, DPM1, DPYSL3, DPYSL4, DRAM1, DSC2, DYRK3, E2F1, EBNA1BP2, ECH1, EED, EFCAB6, EGFR, EGLN1, EHD1, EI24, EIF2S2, EIF3L, EIF4E3, ELK3, ELMOD1, EML2, EOLA1, EPHA2, EPN1, ERBB3, ERMP1, ESRP2, ETV5, EVPL, EXTL2, F2, FABP5, FAM131A, FAM181B, FAM234B, FAM43A, FANCD2, FBXO6, FCGR2C, FCN1, FCRLB, FGF22, FGR, FIBIN, FIP1L1, FJX1, FLG, FLI1, FLRT2, FLT1, FOSL2, FOXD1, FPR1, FST, FUCA1, FUCA2, FYB1, GABRE, GADD45A, GATA6, GFRA2, GHRHR, GJB4, GNAI3, GNG8, GNPTAB, GPAA1, GPER1, GRAMD2B, GREB1, GRK4, GSDME, GSTM1, GYPC, H2AZ2, H3-3B, H3C14, H4C5, HBA2, HBB, HCAR2, HDAC2, HDAC4, HEY1, HIP1, HIP1R, HLA-DOA, HMGA1, HNRNPA3, HNRNPAB, HOXA1, HOXB3, HOXC13, HOXC8, HSPA5, HSPA8, ICAM2, IDI1, IFNA17, IFT80, IGF2BP1, IGSF3, IKBKE, IKBKG, IL10, IL15, IL6ST, IL7, IMMT, IMPA1, INO80B, IP6K1, IRF2BPL, IRF3, IRX5, ITGA3, ITGAL, ITGAV, ITIH4, JMJD6, KCNA2, KCNJ2, KCTD20, KDM7A, KIF11, KIF23, KIF2C, KIF5B, KIF5C, KLF8, KLHL4, KMO, KPNA1, KPNB1, LAMA1, LARP4, LARS1, LAT2, LBR, LEPROTL1, LGALS9, LHPP, LIMD1, LMAN1, LMBRD2, LMO4, LOXL1, LOXL2, LPAR6, LPIN1, LRPPRC, LRRC49, LRRIQ3, LSM1, LSP1, LY6G6C, LYN, MAD2L1, MAEL, MAGEF1, MAGEH1, MAP3K14, MAPK1, MARCKSL1, MCM3, MDP1, MEF2C, MEIS1, MEIS2, MEP1B, MFAP3L, MFN1, MGAT3, MID1, MIER3, MKRN1, MMP24, MMP3, MOB3B, MRAP2, MRPS15, MRPS18A, MS4A1, MSH2, MSRB1, MT1E, MT1F, MT1HL1, MTMR2, MUC1, MYCBP, MYL12A, MYO5B, MYO6, MYRIP, MZB1, NAGA, NCAM1, NCAPH2, NDC80, NDUFA5, NFATC2IP, NFIX, NFKB1, NFKB2, NHEJ1, NOS1, NOTCH1, NPFF, NQO1, NRCAM, NUCKS1, NUP98, OCA2, ONECUT2, OPA1, OR52I1, OR5D14, OR5M9, OR6B3, ORC3, ORC6, OXCT1, PACSIN1, PAGR1, PAXBP1, PCDHB15, PDE5A, PDGFRA, PDHB, PDLIM2, PEBP1, PEG3, PEX13, PEX26, PGR, PHC3, PHF5A, PIGB, PIK3CD, PIK3R3, PIP4K2A, PITPNB, PLBD1, PLD3, PLGRKT, PMAIP1, POLR1D, POLR1G, PPP2R5A, PPP2R5C, PPP2R5E, PPP3CC, PPY, PRDM5, PRELP, PRKACB, PRKAR1B, PRKD3, PRLH, PRLR, PRSS2, PRSS8, PSAT1, PSD4, PSMB1, PSMB10, PSMB3, PSMB5, PSMD2, PSMD8, PSME4, PSPH, PTCD1, PTGR1, PTP4A3, PTPN13, PTPRC, PTPRD, RAB9A, RAC3, RAE1, RAG1, RASSF2, RBKS, RBL2, RBM25, RBM39, RERG, RGL1, RGS20, RHD, RHOBTB3, RIF1, RIN1, RIPK1, RNASE1, RND3, RNF138, RNF149, RNF6, RNF7, RORA, RPL38, RPS14, RPS6KA2, RRAS2, RSF1, RYR1, RYR2, S100A11, S1PR5, SAMD4A, SAP30, SART1, SAXO2, SCAF11, SCG2, SCOC, SCRN2, SCUBE1, SEC61B, SEMA3C, SEMA7A, SFSWAP, SFT2D3, SGK1, SHC1, SIAH2, SIM2, SLC16A7, SLC1A4, SLC20A2, SLC22A4, SLC25A32, SLC25A37, SLC27A3, SLC32A1, SLC37A3, SLC3A2, SLC46A1, SLC9A4, SMAD3, SMIM14, SMTNL2, SMURF1, SNORC, SNTB1, SORBS2, SOX7, SPAG6, SPEM1, SPRR2B, SPRYD3, SPRYD7, SRPK1, SRSF10, SSNA1, ST13, ST3GAL5, STARD7, STK10, STX16, SUCNR1, SULF1, SURF2, SYNE4, TACC1, TAF5, TAP2, TARBP1, TBC1D23, TCEAL1, TCF7L1, TCTA, TERT, TES, TFEC, TGIF2LY, TGM2, THY1, TIAM1, TLE3, TLK1, TMC6, TMED2, TMEM131L, TMEM184A, TMEM245, TMEM38A, TMEM59, TMEM63A, TMEM86B, TMT1A, TNFAIP1, TNKS, TNR, TOR1AIP1, TPH2, TPI1, TPR, TREM1, TRIM37, TRIM44, TRIM59, TRPV1, TSHZ1, TSPAN13, TUBA1A, TUSC3, TXNDC16, UBA1, UBE2H, UBE2L6, UBOX5, UGCG, UNC5A, UNCX, UNG, UQCRC2, USP34, USP9X, UTP14A, UVRAG, VDAC3, VEGFA, VPS13C, WARS1, WDR45B, WIPF1, WNT4, WNT7A, XPO6, YPEL5, YWHAB, ZBTB8A, ZC3H12C, ZC3H8, ZDHHC13, ZNF133, ZNF14, ZNF24, ZNF274, ZNF350, ZNF398, ZNF532, ZNF540, ZNF573, ZNF574, ZNF638, ZNF780B, ZNF800, ZRANB2

Column: 1476-4598-12-70-S6.xlsx-c2_all_v3_1_symbols_7ARACNE_FAe-Unnamed_185
Genes (566): A2M, ABCD2, ACAA2, ACACA, ACAT2, ACLY, ACTG2, ADAMTS20, ADAMTS5, ADAMTS8, ADSL, AGFG1, AGMAT, AGPAT5, AK1, AKR1A1, AKR1C1, ALDH1B1, ALG1, ALS2, ALX3, ANKRD1, ANLN, ANO1, ANP32B, ANXA3, AP1S3, APLP2, APOC2, APOH, ARHGAP11A, ARHGDIA, ARIH1, ARL6IP5, ARRB1, ASAP3, ASCL2, ASF1B, ASGR1, ASPHD1, ATG10, ATL3, ATP2A2, ATP5MC1, ATP6V0B, AURKB, B2M, B3GNT3, BAD, BAHD1, BATF, BBS1, BBS4, BCL2L11, BHLHE41, BMI1, BNIP3, BSG, BTBD3, BTD, BTRC, BUB1, BUB3, C12orf75, C1GALT1, C1QA, C1QL1, C1S, C2, C6orf132, CADM1, CALB2, CALD1, CALML3, CAMK2D, CAPN6, CAST, CBFA2T3, CBX4, CC2D2A, CCDC71, CCDC80, CCL27, CCL4, CCR9, CD59, CD9, CD93, CDC16, CDC73, CDK10, CEBPZ, CELF4, CEP120, CERS5, CES1, CHD4, CHSY1, CKAP2, CLCN2, CLDN1, CLDN23, CLP1, CMC2, CNOT6L, CNST, CNTN2, COL21A1, COL28A1, CPAP, CPM, CREBL2, CRLF3, CSTB, CTCF, CUL4B, CXCR2, CYBB, CYC1, CYP1B1, CYP21A2, DAB2, DAZAP2, DCAF7, DDT, DDX17, DDX46, DEGS2, DLG5, DLX2, DMPK, DNAJC10, DPP7, DR1, DSC3, DSG2, DUSP1, DUSP4, EEF1D, EFHC1, EGF, EIF4EBP2, ELAC2, ELP1, EOLA1, EPB41L4A, EPHA2, ERBB2, ETFA, EVL, EZR, F2R, FADS2, FAM13A, FAM162A, FAM171A1, FAM3C, FAM78A, FBRS, FBXO2, FCGR3B, FERMT2, FFAR4, FGF11, FH, FHL2, FIGN, FKBP1A, FKBP3, FLI1, FOXA2, FRMD4B, FST, GABRB3, GADD45G, GAL, GALNT11, GALR2, GATAD2A, GCLM, GCM2, GCNT2, GCOM1, GDPD1, GINM1, GNA14, GOLM1, GPI, GPR158, GPR68, GPRC5B, GPX2, GPX3, GRIA2, GRPR, GSTM4, GUCY1A1, H1-0, H2BC21, H4C12, H4C13, HABP4, HCFC1R1, HDAC11, HGD, HHEX, HIF1A, HK2, HLA-DMA, HNRNPF, HNRNPH2, HOMER1, HOXA5, HOXB5, HP, HP1BP3, HRH1, HSPD1, ICAM3, ICOS, IDH1, IER3, IFFO2, IFNK, IGF2BP3, IKBIP, IL10, IL11RA, IL7, INPP5F, IRAG2, IRF2BP1, IRF7, ISYNA1, ITGAL, ITIH1, ITIH2, ITM2A, ITPKC, ITPR1, JAK2, JAM3, JHY, JPH3, JUN, KAZALD1, KCNA5, KCNMB4, KHK, KIF14, KIF20A, KITLG, KLF10, KLK7, KLRK1, KNL1, KRT17, LAMA4, LANCL1, LARP7, LBX2, LCA5L, LCN2, LDB1, LGALS9, LGMN, LHFPL2, LIPA, LIPC, LRIF1, LYN, MAD2L1, MAGEA6, MAN1C1, MAN2B1, MANF, MAOB, MAP1A, MAP1B, MAP7D1, MAPK10, MAPRE2, MARCHF1, MARCHF3, MAVS, MBD3, MBTPS1, MCEE, MCL1, MCM6, MELTF, METTL27, MFF, MGAT5, MGP, MIF, MINDY1, MINPP1, MIP, MIS18A, MIS18BP1, MKI67, MMP9, MNAT1, MPZL1, MRPL28, MRPS10, MRTO4, MSH2, MSX1, MT1E, MUC5AC, MX2, MXD4, MYBL1, MYCBP2, MYCN, MYL12A, MYL6, MYLK2, NCK1, NCOA5, NCOA6, NCOR1, NCR3, NDUFA7, NDUFV1, NEURL4, NFE2, NFIB, NFKBIE, NIBAN1, NMNAT2, NOB1, NOP56, NPC1, NRP2, NUDT1, NUDT15, NUP107, OLR1, OR51D1, OR5B17, OR5L1, ORC2, OSGIN2, OTC, OXLD1, P2RY4, PABPC1L2A, PARD3, PCDH10, PCYOX1L, PDE1A, PDE4DIP, PDE7A, PDGFB, PDHA1, PDLIM3, PDP2, PERP, PFDN2, PFN2, PGAM5, PGAP3, PGM2, PHGDH, PHOX2A, PHTF1, PIAS2, PIAS3, PICK1, PIERCE1, PIR, PITPNB, PKIG, PLAUR, PLEKHA4, PLS1, PLXNA2, PMAIP1, POLR1C, POLR1D, PON3, POU2F2, POU4F1, PPOX, PPP1R14A, PPP1R15A, PPP2CB, PPP3CA, PPP3CB, PRDM1, PRF1, PRKCA, PRKDC, PROS1, PRRC2C, PRUNE1, PSMA4, PSMA7, PSMB6, PSMB7, PSMD1, PSME4, PSMG1, PTBP3, PTDSS2, PTGES3, PTP4A1, PTPRD, PTX3, PURB, QKI, QPCT, RAD17, RAP2A, RAPGEF6, RBBP4, RBMS1, RESF1, RFTN1, RGS5, RIF1, RIMS3, RNF128, RNF17, RNF34, RNMT, RPE, RPL12, RPL39, RPL5, RPN1, RPS15, RPS18, RPS5, RPS6, RPS6KA3, RPS9, RTN4, S1PR4, SBF1, SBK1, SCAF1, SEC16A, SEC22B, SEC24C, SEL1L, SEPHS1, SERINC2, SERPINB4, SFRP1, SFT2D2, SGCD, SGK3, SH3BP2, SH3BP5, SH3GL2, SHPK, SHTN1, SIGMAR1, SKAP2, SKP1, SLC25A12, SLC25A24, SLC29A1, SLC2A1, SLC35B4, SLC6A7, SLC7A5, SLC9A1, SLC9B1, SLCO2A1, SLFN11, SMAD7, SMARCD3, SMCO4, SMTN, SMYD5, SOCS2, SPACA6, SPHK1, SPOCK2, SPRY4, SPRYD7, SRD5A2, SRF, SST, STK38L, STON2, SUCLG1, SUPT20H, SUZ12, SYNJ2BP, SYNPO2, TACC1, TANC1, TBPL1, TEAD2, TECR, TFAM, TFDP1, TGFA, TGIF2, THBS1, THOC1, TIPARP, TLR2, TMCO6, TMED1, TMEM123, TMEM131L, TMEM176A, TMEM267, TMEM45B, TMEM51, TMT1A, TMTC1, TMX4, TNFRSF1A, TNRC18, TOB1, TOP1, TOP6BL, TPST1, TRIAP1, TRIM21, TROAP, TSC22D2, TSEN2, TUBB3, TWSG1, TXNRD3, UBA7, UBC, UBD, UBE2T, UBQLN2, UFL1, UGCG, UGP2, UNC13A, USHBP1, USP1, USP4, VEGFB, WDR6, WFDC12, WNK1, XYLT1, XYLT2, YARS1, ZBED3, ZBED4, ZBTB46, ZBTB8A, ZFP36L1, ZKSCAN1, ZNF341, ZNF385A, ZNF548, ZNF749, ZNF773, ZSWIM7, ZYX

Column: 1476-4598-12-70-S6.xlsx-c2_all_v3_1_symbols_7ARACNE_FAe-Unnamed_186
Genes (565): ABCA4, ABCC1, ACP3, ADCY8, ADGRL3, AGBL2, AHCYL2, AHNAK2, AIMP1, AK4, AKAP5, AKIRIN2, AKR7A3, ALAD, ALAS1, ALDH1A1, ALOX12, AMD1, ANAPC13, ANAPC15, ANKRD35, ANP32E, ANXA1, ANXA5, AP1G2, AP5S1, APOA1, APOC3, AQP5, ARF1, ARHGAP11A, ARHGAP12, ARMCX2, ARMCX3, ARRB2, ARRDC4, ASAH1, ASPM, ATP5ME, ATP6V1G1, ATP8B4, AXL, BAIAP2L1, BAMBI, BBC3, BCAP31, BCL2L1, BDH2, BGN, BLCAP, BMP3, BPGM, BPIFA1, BPIFB1, BRCA1, BRINP2, BZW2, C1R, C1S, C6orf118, CACNB3, CASP4, CBR3, CBX1, CBX2, CBX4, CCDC172, CCDC69, CCDC9, CCK, CCL2, CCND1, CD28, CD40, CD46, CD5L, CD81, CDC20, CDC50B, CDC7, CDH1, CDK2AP2, CEMIP, CENPI, CENPK, CEP170, CEP290, CEP57, CFH, CHST15, CHST3, CHUK, CIAO2B, CKAP4, CLIP3, CNN1, COBL, COL5A3, COPS3, CORO2B, COXFA4L2, CPAP, CPNE7, CPSF4L, CRABP2, CREBL2, CRIPTO, CRLF1, CRTAC1, CRYBB1, CSF2RB, CSNK2B, CTDSPL2, CTH, CUL4B, CX3CL1, CXCL13, CXCL5, CXCL8, CXCR3, CYB561, CYCS, CYP51A1, DAZAP1, DCLK1, DCUN1D5, DEF6, DHFR, DISP3, DLX2, DNAJB5, DPT, DRD5, DYNC2H1, DYNC2I1, EDEM1, EEIG1, EFEMP2, EFNA1, EFNB1, EIF2B1, EIF2S2, EIF2S3, ELF4, ELOA, ELP1, ENDOG, ENO1, EPCIP, EPHA4, EPHX1, EPN3, ERAP1, ERCC6, ERICH1, ERO1B, F2RL1, F3, F5, FAAH, FADS1, FAM117B, FAM227B, FAM241B, FANCM, FARSA, FAS, FBLN1, FCAMR, FCMR, FECH, FGA, FGGY, FHIP2B, FILIP1L, FJX1, FKBP5, FLNB, FNBP1L, FOXC1, FTH1, FUBP1, FUCA1, GAA, GALK2, GART, GGN, GIGYF1, GIPC2, GIPC3, GJB3, GNG10, GOLGA2, GOT2, GPC1, GPR162, GPSM2, GRK5, GSTA1, GSTP1, GTPBP1, H3C2, H4C14, HAVCR2, HDLBP, HEPH, HERC2, HIBADH, HIGD1A, HJURP, HLX, HMOX2, HOOK2, HRH1, HSBP1, HSP90AA1, HSPA4L, HTRA1, HTRA2, HTT, HYLS1, IBTK, ICAM4, IDH2, IFIT3, IFNA21, IGFBP3, IGFBP4, IGFBP7, IL11RA, IL17D, IL1RAP, IL2RG, IL33R, IMPG1, INAVA, INHBE, INPP4B, INTS6L, INTS8, IRAG2, IRAK2, IRF6, IRS1, ISCU, ITGA2, ITM2C, IZUMO1R, JAG1, JCHAIN, KCNF1, KCTD11, KIFAP3, KLHL18, KLK4, KNTC1, KRT1, KRT16, KRT77, KYAT1, LAG3, LAMA2, LAMA3, LAMC2, LAMTOR1, LBP, LCP2, LDHB, LGALS12, LIX1L, LOX, LPIN1, LRP2, LRPAP1, LRRC8C, LTF, LY6E, MAGEA6, MAN2B2, MAP4K2, MAPK1IP1L, MAPK6, MAPK8IP1, MAPK9, MAPT, MARCKS, MAST2, MCM3, MFAP2, MFHAS1, MFNG, MFSD2A, MGST3, MINDY1, MKI67, MLF1, MOV10, MOXD1, MPI, MRPL13, MRPS12, MRS2, MS4A3, MSI2, MTA1, MTMR6, MUC13, MVD, MYCBP, MYCBP2, MYL11, MYL12A, MYL4, NAV2, NEDD4L, NEO1, NET1, NEUROG3, NFAT5, NFKBIB, NFYA, NHERF1, NHLH1, NKG7, NKX3-1, NLK, NOD1, NOL6, NOP14, NPC1, NR1D2, NR5A2, NRP1, NT5DC1, NUP50, NXPE3, NYNRIN, OAS2, OBSCN, OR1L8, OR4A15, OR52A5, OR5D18, OR8B4, OS9, P2RX4, P2RY6, PAPSS1, PARP2, PARPBP, PC, PCNX1, PDE1A, PDE1B, PDE4DIP, PDGFA, PDGFRA, PDP1, PES1, PGAP1, PGC, PGM1, PHB1, PHGDH, PICALM, PIDD1, PIGC, PKP1, PLA2G2E, PLA2G7, PLAC8, PLD3, PLK2, PLK3, PLPP3, PLPPR3, PLS3, POLD4, POU3F4, PPA1, PPIB, PPP4C, PRAP1, PRB1, PRKCB, PRKX, PRLR, PRMT2, PROSER2, PRPF38B, PRPS2, PSMA8, PSMB8, PSMD3, PSMD9, PSMF1, PTGDS, PTGER2, PTPRG, PTPRK, QRFPR, QSER1, RAB13, RAB2A, RAB33A, RAB3GAP1, RAB4A, RAB8B, RAC2, RALB, RARRES1, RASEF, RBL1, RBP5, RECK, RETSAT, RFC2, RGS11, RHBDF2, RHOT1, RIMBP3, RMI1, RNASE1, RNF103, RNF122, RNF213, RNF4, RNGTT, ROPN1L, RORA, RP9, RPA1, RPA2, RPA3, RPL21, RPL22, RPL3, RPL36, RPL36AL, RPL37A, RPL41, RPS15A, RPS27A, RSF1, RUNX1T1, RXFP3, RXFP4, S100A10, SACK1A, SDHA, SEC24A, SERPINA1, SERPINH1, SETX, SFRP1, SFTPB, SGCB, SGMS1, SH3GL2, SH3GLB2, SHISA5, SIAH1, SIMC1, SKP2, SLC16A9, SLC19A1, SLC20A1, SLC22A23, SLC2A2, SLC43A3, SLC44A4, SLC7A11, SLC7A9, SLCO1A2, SLIT2, SMC3, SMIM43, SMPD1, SNIP1, SNRPD2, SNTB2, SPATS2L, SPEF1, SPOPL, SRL, SRRM1, SRSF3, SSH3, SSR1, STAM, STARD7, STAT1, STK32B, STMN2, STOML3, STRN3, SULF2, SULT1B1, SUMO1, SUPT4H1, SURF1, TAF1, TCAF1, TCF12, TCIRG1, TEAD2, TESC, TIGD6, TIMP1, TIMP3, TLK2, TMEM171, TMEM33, TMEM53, TMEM88, TMPO, TNFSF10, TNFSF13B, TPR, TPRG1, TPRKB, TRABD, TRAF3, TREM2, TRIAP1, TRIM24, TRMT61A, TRNP1, TRPM4, TSC22D1, TTF1, TTK, TUBAL3, TUFT1, TULP3, TULP4, UBA52, UBE2A, UBE2K, UCK2, UGT1A1, USP6, USP6NL, USPL1, VAT1, VEGFC, VEZT, VGF, VIP, VOPP1, WASF1, WIPF1, WNT5A, WTAP, YTHDF3, ZBED11, ZC3HAV1L, ZEB1, ZNF160, ZNF277, ZNF354A, ZNF593, ZNF621, ZNF736, ZNRF4

Column: 1476-4598-12-70-S6.xlsx-c2_all_v3_1_symbols_7ARACNE_FAe-Unnamed_187
Genes (558): AAMP, ABAT, ABCB6, ACADM, ACSF2, ADAMTS5, ADRM1, AGPAT2, AGPS, AHNAK2, AKAP14, AKR1C2, ALDOC, ALKBH1, ALOX5, ANKRD44, AOPEP, APOC3, APOL3, AREG, ARID5B, ARNT2, ARSH, ARVCF, ATF7IP2, ATMIN, ATN1, ATP2B4, ATP5ME, AXL, AZIN1, BANF1, BAZ2A, BCL2A1, BCL2L11, BET1L, BGN, BLNK, BOLL, BRCA1, BRI3BP, BST2, BTG3, BTRC, BUB1, BUB1B, C21orf91, C3AR1, C8orf34, C9orf72, CACNA1C, CACNA2D3, CACTIN, CALU, CARHSP1, CASZ1, CAVIN2, CCDC124, CCDC90B, CCKAR, CCKBR, CCL19, CCL3, CCND2, CCR7, CCT5, CD163, CD248, CD27, CD302, CD53, CD55, CD83, CDA, CDC42, CDKN1C, CDT1, CEBPB, CELF1, CEP85L, CFB, CFDP1, CFI, CGN, CHI3L1, CIT, CMTM7, COL18A1, COL9A1, COQ2, COX20, COX4I1, COX6B1, CPNE6, CRB3, CRIP1, CRP, CRYAB, CSN2, CST7, CTBP1, CTDSPL, CTNNAL1, CTSB, CTSO, CUX1, CXCL8, CYLD, CYP2C18, CYP2S1, CYP2W1, CYRIB, DCPH1, DDX17, DDX18, DDX3X, DECR1, DENND2C, DGKZ, DHX29, DNAJB6, DNAJC12, DNASE1L2, DNMT1, DPM3, DPP7, DPYSL3, DPYSL5, DTNA, DUSP2, DYNC1H1, DYSF, E2F5, E2F8, EDARADD, EFEMP1, EFNA4, EFR3A, EGFLAM, EHMT2, EIF1AX, EIF1AY, EIF3C, EIF3M, EIF4EBP2, ELF4, ELMOD1, ELOVL2, ENSA, EPCAM, EPDR1, EPS8, EPS8L2, ERCC6, EVX1, EXO1, F2RL1, F2RL2, FABP5, FAIM2, FAM131B, FANCA, FBLN7, FGFR1, FHL1, FLVCR1, FOSL1, FOXM1, FPR1, FUT9, FZD4, GABBR2, GALNT7, GARNL3, GATA2, GBF1, GBP2, GBP6, GDAP1, GFM1, GFRA1, GGH, GK2, GLIS3, GLS, GLUL, GOLGA3, GPKOW, GRB2, GRM6, GSPT1, GTF2IRD2, GTF3C1, H1-2, HAS2, HBEGF, HBS1L, HCK, HCN1, HDAC3, HEG1, HID1, HIVEP2, HKDC1, HLA-F, HLF, HMX3, HNRNPA2B1, HNRNPDL, HNRNPH1, HPN, HR, HSPA14, HSPA4, IARS1, IER3, IFIT1, IGF2BP2, IGFBP6, IGFBP7, IKBKB, IL1RAP, IL1RN, INSIG1, IRS1, ISG15, ITGA2B, ITGA3, ITGA4, ITGA7, ITGAV, JHY, JUN, KAT2B, KCNE3, KCNE5, KCTD8, KDM1A, KDM4B, KDR, KIAA1191, KIAA1958, KIF1C, KIF23, KIF2A, KLF2, KLF5, KLF9, KLK13, KPNA1, KPNA2, KRIT1, KRT2, LACTB, LAIR1, LAMC1, LAPTM5, LBR, LDHA, LEP, LILRB1, LPCAT1, LPIN1, LRPAP1, LSM5, LUC7L2, LYRM9, MAD2L1, MAP3K11, MAPK10, MAX, MC4R, MCM10, MCM2, MCM5, MDC1, MEAK7, MED21, MEF2D, MEIS1, MFGE8, MGST2, MISP, MKI67, MKKS, MLEC, MLLT3, MLLT6, MMP2, MPLKIP, MPZL2, MREG, MRPL12, MRPL22, MRPS24, MSL2, MT2A, MTMR7, MYB, MYEF2, MYO1C, MYO5B, NAA38, NAP1L1, NAPEPLD, NARF, NBL1, NCBP2, NCF2, NCK2, NCLN, NCOA3, NCOA4, NDRG1, NDST2, NDUFB7, NEDD4, NET1, NEUROD1, NFE2L3, NHERF1, NIFK, NIT1, NKD2, NLK, NLRP3, NLRP5, NME1, NOC3L, NONO, NOP9, NPC1, NPC2, NPTXR, NQO2, NR1D1, NR2E1, NREP, NSD3, NSMCE1, NUCB2, NUP107, ODC1, OR10Q1, OR51B6, OR5AS1, OSTF1, OTUD1, PALM, PANK1, PAPSS2, PARP6, PBX2, PDE4D, PDGFA, PDGFB, PDGFRA, PGCKA1, PHGDH, PHLDB1, PHTF1, PIK3CG, PITX1, PKN1, PLAAT3, PLAAT4, PLEKHF2, PLPP2, PLSCR4, PNMA1, PNMA8A, PNPO, POLE4, POLR1B, POMK, PON2, PPIF, PPP1CA, PPP2R5B, PPP3CA, PRDX2, PRLR, PROK1, PROM1, PSD4, PSMB8, PSMC4, PSMD3, PSMD4, PSME1, PTBP2, PTP4A1, PTPN3, PTS, PTX3, PWP1, QRFP, RAB3IL1, RAB5IF, RAI14, RALGPS2, RAMP1, RAP2C, RARRES2, RASL11B, RASL12, RBBP4, RBCK1, RBPJ, RC3H2, RCHY1, RELN, RFC3, RGS4, RGS9, RIOX2, RIPK3, RIPK4, RND1, RORB, RPAP3, RPL11, RPL36A, RPS15A, RPS16, RPS6KA6, RRP1B, RSPH4A, RUMY1, S100A12, S100A14, S1PR1, SARAF, SASH1, SCAMP1, SCHIP1, SCIN, SCRG1, SCRN1, SEC14L1, SEC61A1, SEC62, SELENOP, SERINC3, SERPINB2, SFRP4, SFRP5, SFXN1, SH2D1A, SHC2, SIAH2, SLC15A3, SLC19A1, SLC22A1, SLC25A2, SLC25A37, SLC2A3, SLC30A1, SLC35E3, SLC38A4, SLC39A14, SLC43A3, SLC44A1, SLC6A15, SLC7A5, SLCO2A1, SLPI, SMIM14, SNRPC, SOCS1, SPATA2L, SPDEF, SPDL1, SPRR3, SPTBN1, SQLE, SRR, SRRM2, SSBP3, STAR, STAT6, STC1, STMN2, SULF1, SUN2, TBX2, TCF3, TCF7L2, TDG, TEX2, TFIP11, TFPI, TIGAR, TIGD1, TIMP2, TMED3, TMED7, TMED8, TMEFF2, TMEM106B, TMEM143, TMSB10, TMT1A, TNFAIP8, TNFRSF18, TNFSF15, TNNI3, TNRC6B, TNXB, TOR1B, TP53INP1, TRIB3, TRIM15, TRIM2, TRIM24, TRIM32, TRIP10, TRMT1L, TRPC3, TSC22D3, TSG101, TSGA10, TUFM, TXNDC16, UBA2, UBA52, UBE2B, UBE2E3, UCK2, UGCG, UNC119B, UQCR10, UQCRC1, UROC1, USP14, USP34, USP37, USP7, VCF2, VLDLR, VWF, WDFY1, XPO5, YBX1, YIF1A, YPEL5, ZBTB14, ZC3HAV1, ZEB1, ZFP1, ZFP36L1, ZFP37, ZFPL1, ZFR, ZNF217, ZNF254, ZNF302, ZNF709

Column: 1476-4598-12-70-S6.xlsx-c2_all_v3_1_symbols_7ARACNE_FAe-Unnamed_188
Genes (554): AARS1, ABCA6, ABCF3, ACADM, ACTA2, ACTG2, ACTN2, ADAMTS1, ADGRE1, AGBL5, AGGF1, AGMAT, AGPAT4, AGT, AKR1C1, ALG11, ALG3, AMY2A, ANKRD55, ANXA5, ANXA8L1, AP1S2, AP2M1, APC2, API5, APLN, APOBEC3B, APOE, APP, ARHGAP12, ARHGAP15, ARL6IP5, ARRB1, ARSA, ASAP2, ASNS, ATG12, ATP1A1, ATP2C2, ATP9A, AURKB, B3GAT3, BBOX1, BCL11A, BCL7C, BDH1, BDNF, BIRC3, BIRC5, BLCAP, BLOC1S1, BMP10, BPTF, BST2, BTBD7, C3, CA2, CACNA2D2, CALML5, CAMKK1, CAMLG, CAND2, CAPN9, CASP3, CASP6, CAVIN1, CAVIN3, CBY1, CCKBR, CCL8, CCNA2, CCNC, CCND2, CCPG1, CCRL2, CD27, CD47, CD70, CD99, CDC20, CDC25A, CDH26, CDKN2B, CELF2, CFLAR, CHD7, CHPT1, CLMN, CNN1, CNNM3, CORO1C, COX8A, CPZ, CRYAB, CS, CSF2RB, CSTA, CTSD, CTSW, CUL5, CXCL1, CXCL14, CXCL3, CYP2J2, CYTH1, CYTL1, DAAM1, DAGLA, DCDC2, DCUN1D4, DCX, DDAH2, DDIT4, DDR1, DDX46, DDX6, DDX60, DEFB1, DESI2, DHFR, DHRS3, DICER1, DKC1, DKK3, DMRT2, DNM3, DORIP1, DPEP2, DPY19L4, DUSP6, DUSP8, DYRK2, EARS2, EDN2, EFHC2, EGFL6, EHF, EIF2S3, EIF5A2, ELFN1, EOGT, EP400, EPB41L5, EPM2A, EREG, ERG, ERN1, EVI2A, EXOSC8, EZR, FAM161A, FAM216A, FAM32A, FAR1, FBLN5, FCRLA, FGF21, FIBCD1, FKBP11, FKBP2, FKBP9, FLNC, FLVCR1, FNDC5, FOXJ1, FOXO1, FOXO3, FUBP1, FYN, G0S2, GABRA2, GALR2, GATA6, GDI1, GID4, GLUL, GNAI1, GOSR2, GPR18, GPRC5C, GRAMD2B, GRM7, GSPT1, GSTO1, GSTZ1, H1-10, H2AC11, H2AJ, H3-3A, H4C15, HAUS1, HDAC7, HIBCH, HINT1, HK2, HLA-DRA, HLA-DRB4, HMG20A, HMGB3, HMGN4, HNRNPUL1, HOXC10, HR, HSPA14, HSPA2, HSPA4, HSPA4L, HUWE1, HYOU1, ID1, IER5, IFI44, IFITM2, IFNA6, IL2RG, INKA2, ITFG2, ITGA3, ITGAL, ITGB3BP, ITPRIPL2, IVNS1ABP, JKAMP, KAT6B, KDELR2, KIF20A, KIT, KLRK1, KNG1, KNTC1, KPNA2, KRT16, KRT19, KRT7, KRT8, KRT80, L2HGDH, L3MBTL3, LAMA2, LAPTM4A, LBR, LCP1, LHFPL6, LIMA1, LLGL2, LMNB2, LRRFIP1, LRRN3, LTAP1, MAFF, MAGEA10, MALSU1, MAP4K5, MAP7, MAPK3, MBTD1, MCHR1, MCHR2, MCM3, MCM5, MEF2A, MICALL1, MIS18BP1, MMP1, MMP2, MNAT1, MOB1A, MOGAT1, MPDU1, MPDZ, MRPL1, MRPL23, MRPS11, MRPS24, MRTO4, MTF2, MTMR11, MTMR4, MYBBP1A, MYBL1, MYLK, MYOD1, N4BP1, N4BP2L2, NAA15, NAAA, NBR1, NCEH1, NCK2, NDC80, NDUFA2, NDUFAF5, NDUFB5, NDUFS2, NEDD9, NEK2, NEMP1, NFIA, NIBAN2, NIT1, NKX2-2, NOAZFP, NOP56, NPLOC4, NRARP, NSMCE4A, NUDT3, NUP54, OLIG3, OLR1, OR1N2, OR51M1, OR8K5, OR8U1, ORAI1, OSER1, OXLD1, P2RY11, P2RY13, P3H2, PAEP, PAFAH2, PALLD, PARD6B, PARPBP, PCLAF, PCLO, PDE10A, PDGFRA, PDYN, PECAM1, PEG3, PELI2, PHC3, PHF11, PHLDB1, PICK1, PIF1, PIK3R1, PIM2, PKD1, PKP2, PLCL2, PLLP, PLN, POFUT1, POLA1, POLD1, POLR3GL, POLR3H, POSTN, POU2F1, PPP1R16B, PPP2R2C, PPP2R3A, PRDX4, PRKACA, PRKAG1, PRKCG, PRKX, PRTN3, PSMB9, PSMC2, PSMD5, PTGR1, PTH1R, PTPRB, PUM3, PVALB, PWWP2B, PXN, RAB12, RAB29, RAB9A, RAMP1, RANBP10, RANGAP1, RAP2A, RASSF3, RBFOX1, RBM24, RCHY1, RCL1, RECQL4, RERE, REST, RHOBTB1, RHOF, RIT1, RNF13, RNF207, RNF4, ROCK1, ROGDI, RORC, RPL11, RPLP0, RPS16, RPS17, RPS27, RSPO2, RXFP2, S100A6, S100B, SAMD1, SAPCD2, SCAF11, SCAMP3, SCD, SDF4, SEC14L1, SEC24D, SEL1L3, SELENOP, SELPLG, SERPINC1, SERTM1, SETDB2, SFRP5, SGMS1, SHANK2, SKIL, SLC12A7, SLC16A1, SLC1A4, SLC22A3, SLC22A7, SLC25A51, SLC26A3, SLC2A4, SLC31A2, SLC36A1, SLC37A2, SLC4A8, SLC52A3, SLC5A5, SLFN13, SLIRP, SMOC2, SNPH, SNRNP27, SNRPD3, SNTB2, SNX10, SNX16, SNX7, SOD2, SORL1, SOS2, SPATA13, SPATA24, SPEM2, SPSB1, SPTA1, SQLE, SSBP1, SSRP1, SSX1, ST8SIA1, STARD13, STC1, STK38, STRN3, STXBP6, SULT2A1, SUSD4, SYNE3, TBC1D4, TBL1X, TCF7L2, TDRD7, TEAD4, TECPR2, TECR, TES, TFCP2L1, TFDP2, TFPI, TGS1, THBS2, TIAL1, TIMM17A, TIMM17B, TIMM8A, TLN2, TM7SF2, TMBIM4, TMCC3, TMEM43, TMEM45A, TMEM70, TNFSF13, TNP2, TNPO3, TNRC6A, TOB2, TOP2A, TOP2B, TOPBP1, TP53I11, TPM1, TPM2, TPP2, TPR, TRADD, TREH, TRIB1, TRIM22, TRIM29, TRIP13, TSHR, TSPOAP1, TTC9, TTPA, TUBB6, TUBGCP2, TYMS, UBE2D1, UBE3B, UCHL1, UGP2, UGT8, USP1, VAV1, VEZF1, VPS35, VRK1, VWDE, WARS1, WDR12, WDR46, WDR5, WNK1, WSB2, XKR3, XRCC4, ZAP70, ZBTB4, ZC3HC1, ZCCHC24, ZER1, ZFHX4, ZG16, ZIC4, ZNF10, ZNF175, ZNF195, ZNF367, ZNF487, ZNF589, ZNF670, ZNG1A, ZSWIM1, ZWINT

Column: 1476-4598-12-70-S6.xlsx-c2_all_v3_1_symbols_7ARACNE_FAe-Unnamed_189
Genes (552): AASDH, ABCF3, ACADS, ACAP1, ACIN1, ACKR1, ACRV1, ADAMTS6, ADGRG6, ADIPOR2, ADRA2A, AFF1, AGR3, AHR, AIMP2, AIPL1, AK4, ALDH4A1, ALDH5A1, ALOX5AP, ANAPC5, ANKLE2, ANKRD28, ANKRD9, AOPEP, AP1M1, AP2A2, APBA3, APH1A, APOA1, APOLD1, APPBP2, ARHGAP24, ARHGAP28, ARHGAP35, ARSJ, ASS1, ATIC, ATN1, ATP12A, ATP1A2, ATP1A3, ATP5MC1, ATP6V1H, AVPR1A, B3GALNT2, B4GALT5, B4GALT6, B9D1, BAG2, BANF1, BARHL1, BATF3, BBX, BDNF, BEX4, BLTP1, BOP1, BTBD3, BZW1, CALM3, CALU, CASP9, CASR, CCDC83, CCDC91, CCL17, CCL20, CCL3, CCN1, CCNA1, CCNA2, CCND2, CCNI, CCR3, CCR9, CCSER2, CD3G, CD69, CD86, CDC40, CDC42, CDH6, CDKN3, CDT1, CEACAM8, CEBPD, CEBPG, CEMIP2, CEP112, CEP85, CERS6, CFL2, CHAF1B, CHD2, CHI3L1, CKAP5, CLIP3, CMTM6, CNGA4, CNTFR, COL1A1, COL4A6, COL6A1, COL6A3, CPA6, CREB3L4, CREM, CRIP2, CRISPLD2, CRYBG3, CSTF2T, CTSD, CUL4B, CYBRD1, CYTH2, DAPK1, DARS2, DBF4, DCAF7, DCHS1, DCUN1D1, DDX60, DENND1A, DENND2A, DGKZ, DISC1, DLX2, DNAJC3, DNMT3B, DPP10, DPY19L3, DRC5, DSC2, DST, DTX4, EFHC1, ELK3, ELOVL2, EN1, EN2, ENC1, ENKUR, EPHB3, ESYT2, ETFRF1, EXO5, EXT1, F2RL3, FADS1, FAM193A, FBLIM1, FBRS, FBXO21, FDX1, FGF12, FGFR3, FMO2, FOXA1, FOXD4L1, FOXO3, FOXQ1, FPGT, FRG1, FRRS1, FSCN1, FSIP1, GALM, GALNT6, GAREM2, GASK1B, GBP2, GFPT2, GHRL, GIMAP5, GINS3, GINS4, GJB2, GLO1, GLRA3, GLRX3, GLUD1, GM2A, GNAS, GNB2, GPC1, GPR18, GPR62, GPRIN2, GRM3, GTF2IRD2, GTF3C6, H2AZ2, H3-3A, H3-4, HADH, HAUS5, HBA1, HBP1, HCAR3, HCFC1, HDAC4, HEG1, HEY1, HFE, HIGD2A, HMOX1, HNRNPM, HOXD13, HPGD, HSD11B1, HSP90AA1, HSPA1A, HSPB8, HSPBAP1, HTR2A, HTR7, ICAM1, IER3, IFI16, IFI35, IGF2, IHH, IKBKB, IL17RB, IL1RN, IL20, IL2RB, ING3, INTS7, IRAG1, IRAG2, IRGM, ISLR2, ITGA2B, ITGA5, ITGA6, ITGAV, ITGB4, ITPKB, JPT1, KCNE4, KDM3A, KIAA0513, KIF2C, KITLG, KLF2, KLF6, KLHL7, KMT5B, KPNB1, KRT85, LACTB2, LAGE3, LALBA, LDHA, LGALS2, LHB, LHPP, LLGL2, LMNB2, LOXL1, LPAR1, LPAR5, LRMDA, LRRC37A, LSM10, LSM3, LSM4, LSR, LUZP1, LY6E, MACIR, MAFK, MAGEA10, MAMDC2, MAN1B1, MAP1LC3B, MAP4K4, MAPK1, MAPK13, MAPRE1, MATK, MATN2, MBD4, MED15, MEF2D, MERTK, METAP2, METTL6, MEX3C, MFAP3, MGAT5, MIDN, MIMS1, MINPP1, MIX23, MKI67, MLF1, MMP12, MNX1, MOB4, MPZL1, MRI1, MRPL4, MSN, MT1M, MTG1, MXI1, MYH9, NAA16, NAB1, NANOG, NAP1L1, NCS1, NDC80, NDRG1, NDUFB10, NIP7, NIPSNAP3A, NISCH, NKX6-1, NME1, NNMT, NOL4, NOLC1, NOP53, NPC2, NPEPL1, NPEPPS, NR1D1, NRGN, NSDHL, NT5DC2, NUDT3, NUP107, OR1N1, OR4C16, OR51Q1, OR5T2, OSBPL3, OSR1, P4HB, PAK2, PAPOLA, PARP8, PCLAF, PCOLCE, PCP4, PCSK6, PDGFRB, PDHA1, PDIK1L, PDLIM1, PELI1, PERP, PEX14, PEX16, PGAP2, PHF10, PHYHIPL, PIK3R1, PKDCC, PLA2G4A, PLAU, PLEKHF2, PLGRKT, PLIN2, PLLP, PLPP1, PLPP3, PLXNB2, POLE2, POLE3, POLR2A, POU1F1, PPAT, PRAME, PRC1, PRDX2, PRIM1, PRKACB, PRKAR1A, PRKAR2B, PRKCQ, PRRG4, PRRX1, PSAP, PSMB7, PSMC1, PSMF1, PSORS1C2, PTOV1, PTP4A3, PTPRN2, PTPRU, PUM2, PVALB, QTRT1, RAB10, RAB23, RAB3D, RAB3IL1, RABAC1, RABGAP1, RABGGTB, RAI14, RALA, RARRES2, RASA1, RBM48, RCBTB2, RFK, RGCC, RIMBP3B, RIN2, RMDN3, RNF19B, ROBO1, RPL41, RPLP1, RPS18, RPS27A, RPS6KA4, RRAS, RRM2, RSL1D1, RUBCNL, RUNX1, RUNX2, SAA1, SCARB1, SCGB1D4, SCP2, SDC1, SEC24B, SEPHS2, SEPTIN8, SERPINA5, SERPINB1, SERPINE2, SFN, SFPQ, SFXN3, SIGIRR, SIK3, SINHCAF, SKAP2, SLC16A9, SLC1A3, SLC22A2, SLC25A46, SLC2A5, SLC30A1, SLC38A5, SLC45A4, SLIT1, SLIT3, SMARCC2, SMC5, SMOC2, SNAI1, SNRNP27, SOCS3, SOS1, SOS2, SPAG6, SPAG9, SPAM1, SPARCL1, SPATA7, SPIB, SPOCK1, SPON2, SPP1, SPP2, SSBP4, STAT2, STEAP3, STIP1, STRBP, STX3, SUCLG2, SUMO4, SYBU, SYPL1, TACC3, TACR3, TBC1D10B, TBX5, TCAF1, TCN2, TCOF1, TEP1, TERF2, TFG, TFRC, THBS3, TJP3, TLCD4, TMBIM6, TMEM229A, TMEM33, TMSB4X, TNFRSF10D, TNFRSF18, TOM1, TP53, TPD52L2, TPRG1L, TRA2A, TRIM14, TRIM22, TRPM6, TRPV4, TTC12, TUBB3, TUBGCP4, TULP4, UBE2D2, UBXN6, UCHL1, UFSP2, UQCRC1, UQCRC2, UQCRQ, VAMP7, VAPB, VAV3, VKORC1, VPS41, VPS53, VRK1, VRK2, VTN, WDR76, WSB1, XKR5, XPO1, YWHAB, YWHAZ, ZBTB14, ZBTB18, ZDHHC20, ZFP1, ZGPAT, ZNF260, ZNF32, ZNF385B, ZNF589, ZNF669, ZSWIM6
